Paper: PMC5131449
Source: Rummagene, which extracts columns of genes from supplementary tables. Genes are given as human symbols even where the study used another organism, and not in the table's order.

Column: 13059_2016_1100_MOESM5_ESM.xlsx-DLD-Upstream_Regulator
Genes (541): ABCB7 ACO1 ACP1 ACTL6A ADGRG3 ADM2 ADRA1A ADRA1B ADRA1D AGR2 AGTR2 AHR ALOX15B ALX1 AMD1 ANKS1A AP2B1 AP2S1 APBB1 APP AQP7 ARHGDIA ARHGEF11 ARHGEF17 ARHGEF28 ARNT2 ASB2 ASXL1 ATP5F1A ATP8A2 AURKA AXL AZGP1 BCAS3 BCL6 BMI1 BRAF BRD2 BRD4 CALCR CAMK2N1 CAMK4 CARM1 CAVIN1 CBR1 CBX4 CCK CCL5 CCN6 CCND1 CCNG1 CCNT1 CD28 CD38 CD40LG CD5 CDC45 CDC73 CDH1 CDH4 CDK4 CDKN2A CDKN2B CDX2 CEL CELF1 CFLAR CLCA2 CLCN3 CLDN3 CLEC11A CLOCK CMTM8 CNBP CNOT6L CNTN1 COL18A1 COMMD3-BMI1 COPS3 COPS5 COPS6 COPS7A COPS7B CRY1 CRY2 CSDE1 CSF1R CSF2 CSF2RA CSNK2A1 CSNK2A2 CSNK2B CTBP1 CTNNB1 CTNND1 CTR9 CUL1 CXCL12 CXCL5 CYP2R1 DACH2 DCLK1 DCN DDX17 DDX5 DEF6 DGCR8 DIXDC1 DLG3 DNAJB6 DNMT3B DYSF E2F1 E2F3 EBI3 ECT2 EDN3 EEF1A1 EGF EGFL7 EGFR EGR1 EIF2AK2 EIF4E ELAVL1 ELK1 ELK4 ELL ELOC ENO1 EPCAM EPGN EPHA2 ERBB2 ERF ERP29 ESR1 EXOSC10 EZR F11R F7 FADD FARP2 FAS FASLG FBXO25 FDCSP FGB FGF10 FGF14 FGF16 FGF2 FLOT2 FLT3 FN1 FOS FOSB FOXC2 FOXO3 FOXO6 FTH1 FTMT FUS FXYD5 GABRG2 GAD1 GCLC GFI1 GJA1 GLIPR1 GNA15 GNAT1 GNB1 GPBP1 GPC1 GPC3 GPER1 GPI GPR4 GRAP GRK5 GRP GSK3B GTF2I H1-6 HDAC3 HGF HGS HIF1A HINT1 HIVEP2 HLX HNF4A HNRNPAB HOMER3 HOXA7 HRAS HSF1 HTATIP2 HTT HUNK IAPP ID2 ID3 ID4 IGF1 IGF1R IGFBP7 IL1A IL2RB IL3 IL4 IL6 ILK INS IQSEC1 IRAK1BP1 IREB2 IRF8 IRS1 IRS2 ITGA9 ITGAV ITGB1 ITIH4 JAK2 JMY JUN KAT6A KCND2 KCNIP3 KIFAP3 KL KLF5 KMT2A KPNA2 KRAS LCK LEO1 LIMA1 LOX LOXL3 MAD1L1 MAGEA11 MAP2K3 MAP3K11 MAP3K14 MAP4K4 MAPK1 MAPK11 MAPK8 MAPK8IP2 MAPK9 MAPT MARK1 MARK4 MAX MBD1 MED26 MEMO1 MEN1 MESP1 MFN2 MGAT3 MIF MIGA2 MKI67 MLLT3 MPL MPZ MS4A1 MSGN1 MST1R MTA1 MUC4 MYADM MYC NANOG NCK1 NCOA3 NCOR1 NDRG1 NDUFV1 NEDD8 NF2 NFE2L2 NFKBIA NGF NHERF2 NKX3-1 NLRP2 NMB NME2 NOSIP NOTCH1 NPM1 NPS NPSR1 NR0B2 NR1I3 NR3C1 NRL NSMCE3 NTF3 NUBP1 NUMBL NUP153 NUPR1 OAS1 OGT OMG OSM OXTR PAK1 PARK7 PARP1 PASK PAWR PBK PCDH9 PCGF2 PDE1A PDE6B PDGFB PDX1 PER2 PER3 PFDN5 PGR PHF1 PIAS2 PIAS3 PIGQ PIM2 PLA2G4A PLCB1 PLCD1 PLIN3 PLP2 PMM2 PNN PNPT1 POFUT1 POLR2A POU4F3 PPID PPM1D PPP2R5A PPY PRDM1 PRDM2 PRDM5 PRDX2 PRIMA1 PRKACA PRKAR1A PRKCB PRKCD PRKCE PRKCZ PRKG2 PRL PRLR PRMT1 PRMT2 PSEN1 PSIP1 PSMD10 PTEN PTGER1 PTGER2 PTH PTP4A3 PTPMT1 PTPN2 PTPN6 PTPRR PTTG1 PUF60 PYDC2 RAB22A RAB5B RABGEF1 RAC2 RAC3 RACGAP1 RACK1 RAMAC RAMP3 RANBP9 RAP1GAP RARA RARB RARG RB1 RB1CC1 RBCK1 RBL1 RBL2 RBMS1 RBMS3 RBP2 RCHY1 REL RELA REN RGCC RGMB RGS3 RGS5 RHOA RHOBTB2 RND3 RNF144B RNF2 RNF20 ROR1 RPA2 RPL15 RPL21 RPRD1B RPS14 RPS20 RPS6KA3 RPS6KA5 RRAS2 RYBP S100A4 S1PR2 S1PR3 SALL2 SCAP SCN7A SCUBE3 SDCBP SEC23B SELPLG SENP8 SERPINB2 SERPINB5 SERPINC1 SERPINF1 SFRP4 SH2B1 SH2B2 SHC1 SIM1 SIX1 SIX6 SKIC8 SLC1A2 SLC39A6 SLC52A1 SLIT2 SLIT3 SMAD4 SMARCA4 SMARCE1 SMURF2 SNAI1 SNAI2 SNAI3 SNX6 SOCS1 SORL1 SOX5 SP1 SPI1 SPRY2 SPTBN1 SQSTM1 SREBF1 SREBF2 SRF STAM STAM2 STAMBP STAT3 STAT5A SUZ12 SYNJ2BP TAF6 TASP1 TAX1BP3 TBX2 TET1 TEX11 TFAP2C TFAP4 TFF3 TG TGFB1 TGFB3 TGFBI TGFBR3 TH THBS4 TIMM50 TIMP2 TIRAP TMED10 TNF TNFRSF17 TNFSF13B TOPBP1 TOR2A TP53 TP63 TP73 TRADD TRAF5 TRIB2 TXN TXNIP UBE2V1 UCN UGCG USP36 VAV1 VAX2 VEGFA VHL VIP WASHC1 WDTC1 WFDC1 WNT5A WNT7A XBP1 YAP1 YY1 YY2 ZBTB14 ZBTB2 ZBTB33 ZBTB7A ZEB2 ZMAT3 ZNF224 ZNF326 ZNF503

Column: 13059_2016_1100_MOESM5_ESM.xlsx-Mono-Upstream_Regulator
Genes (436): ABCA12 ACKR1 ACP1 ADM2 ADRA1A ADRA1B ADRA1D AFAP1 AGTR1 AHCY AKIRIN2 ANGPT1 ANKS1A AP2S1 APP AQP7 ARHGAP26 ARHGDIA ARHGEF17 ARNT2 ATP5F1A ATP6V0A2 AZGP1 BCOR BRCA1 BRD2 BTG1 C1QTNF6 C3AR1 C5 CAMP CARM1 CAV3 CAVIN1 CBX3 CCAR2 CCL5 CCL7 CCM2 CCN6 CD14 CD24 CD28 CD38 CD3E CD40 CD40LG CD5 CD53 CD80 CD86 CDC45 CDKN2A CHFR CIP2A CLOCK COL18A1 CSDE1 CSF1 CSF2 CSF3 CSNK2B CTCF CTNNB1 CXCL1 CXCL12 CXCL5 CXCL8 CYP2R1 DCLK1 DCN DDX17 DDX5 DEPDC1 DGCR8 DGKE DIXDC1 DUSP4 DYSF EBF1 EBI3 EEF1A2 EFNB2 EGF EGFLAM EGR1 EGR2 EHD1 EHD4 EIF2AK2 EIF4E ELAVL1 ELF4 ELL ENO1 EPAS1 EPGN EPHA2 EPO EPOR ESR1 EWSR1 EXOSC10 EZR F2 F2R F7 FADD FANCC FAS FASLG FBXO42 FERMT3 FGF14 FLT4 FMR1 FOS FOSB FOXO3 FUS GAPDH GATA1 GCLC GFI1 GLIPR1 GNAT1 GNB1 GNB2 GPER1 GRK2 GRK5 GSK3B H1-6 HDAC1 HDAC2 HDAC8 HGF HIF1A HIVEP2 HLX HNF4A HOMER3 HOXA4 HRAS HSF1 HSPA8 HSPB1 HTATIP2 HTR7 HTT HUNK ICAM1 ID2 ID3 IFNA2 IFNB1 IFNG IGF1R IGF2 IGFBP3 IL10RB IL12A IL12B IL15 IL1A IL2 IL20RA IL26 IL2RA IL2RB IL2RG IL3 IL4 IL5 ILK INSR IRAK1BP1 IRAK4 IRF4 IRF8 ITGAL ITIH4 JAK2 JUN KCNIP3 KIFAP3 KIT KITLG KL KPNA1 KRAS LAMTOR2 LATS2 LCK LCMT1 LETMD1 LGALS1 LIPE LLGL1 LMNA LOX LPA LTBP1 MAD1L1 MAP3K11 MAP3K14 MAP4K4 MAPK1 MAPK12 MAPK13 MAPK14 MAPK3 MAPK8 MAPK9 MAPT MARK1 MARK4 MDM4 MED14 MED21 MED7 MELK MEMO1 MFN2 MGAT5 MIGA2 MKNK1 MMP2 MMP9 MPL MPRIP MS4A1 MST1R MTOR MTX2 MYADM MYC MYCN MYD88 NACC2 NCOR1 NDRG1 NDUFV1 NFATC2 NFE2L2 NFKB1 NLRP2 NOTCH1 NOX1 NPC2 NPSR1 NR3C1 NRG1 NSMCE3 NTHL1 NUCLEOLIN NUP153 NUPR1 NXF1 OGT OMG OPRL1 OVGP1 PAGR1 PAK1 PARP1 PCBP2 PDE1A PDE3A PDE4B PDGFB PDGFRA PFDN5 PGR PIAS2 PIM2 PKM PLAUR PLCB1 PLK1 PLN PLP2 PMM2 PPM1D PPP1R1B PPY PRDM2 PRKCA PRKCB PRKCE PRKCZ PRKDC PRL PSEN1 PSMB10 PSMB8 PSMB9 PSMD9 PTEN PTGER1 PTGES3 PTGS1 PTGS2 PTK2B PTPN6 PTPRR PTTG1 PYDC2 RAB5B RAC1 RACK1 RAD9A RAMP3 RARA RARB RARG RB1 RB1CC1 RBCK1 RBMS1 RDH11 REL RELA RFX2 RGS10 RGS3 RGS5 RHOA RHOB RHOBTB2 RHOC RHPN2 RICTOR RNF111 RNF20 RPL21 RPS20 RPS6KA4 RPS6KA5 RPSA RRP1B RTKN S100B S100P S1PR2 SCAP SCGB3A2 SCN7A SEC23B SELPLG SH2B2 SHC1 SIM1 SLC1A2 SLC29A1 SLC52A1 SMAD2 SMAD4 SMARCE1 SMURF1 SMYD3 SNAI1 SOAT1 SOCS1 SP1 SP2 SREBF1 SRSF9 STAT3 STAT4 STAT5A STAT5B STK17A STOX1 STX2 SUB1 SYNCRIP TAX1BP3 TBX2 TEX11 TGFB1 TGFB3 THBS4 THPO TICAM1 TIRAP TLN1 TLR1 TLR2 TLR3 TLR4 TLR7 TMED10 TNF TNFRSF17 TNFSF11 TNFSF13B TNIP2 TOLLIP TOPORS TOR2A TOX TP53 TP53INP1 TP63 TPM2 TRADD TRAF2 TRAF5 TRAF6 TRIB2 TRIM24 TRNAU1AP TSC22D3 TSG101 TSLP UBR5 USP36 VCAN VEGFA VHL VPS18 WFDC1 XBP1 XPA XRCC6 YY2 ZBTB14 ZBTB17 ZBTB2 ZBTB7A ZFP36 ZMPSTE24 ZNF224 ZNF467 ZYX

Column: 13059_2016_1100_MOESM5_ESM.xlsx-Lympho-Upstream_Regulator
Genes (562): A2M ABCA12 ABCD1 ACVRL1 ADRA1A ADRA1D AGR2 AGTR2 AHCY AIMP1 AKIRIN2 AMBN AMER1 ANGPT1 ANKRD12 ANXA1 AP2S1 AQP7 ARHGAP26 ATM ATP5F1A ATP8A2 ATR AVPR1B AZGP1 BCL10 BCL2A1 BCL3 BCL6 BCOR BPI BRCA1 BRD2 BRD4 BSG BTG1 BTK C1GALT1 C5 CACNA1C CACNG8 CALCB CAMK2N1 CAMP CAP1 CAPN2 CAVIN1 CBFB CBX3 CCL11 CCL15 CCL5 CCM2 CCN6 CCND1 CCNT1 CD14 CD2 CD22 CD24 CD28 CD38 CD3E CD4 CD40 CD40LG CD5 CD53 CD80 CD81 CD86 CDC45 CDK4 CDK8 CDK9 CDKN2A CEBPE CELF1 CFLAR CFTR CKS1B CNTF COL18A1 COPS3 COPS5 COPS7A COPS7B CPEB4 CREM CRTC2 CSDE1 CSF2 CSF3 CTNNB1 CUL1 CXCL12 CXCL16 CXCL8 CXCR1 CYP2R1 DACH2 DCLK1 DCN DDIT3 DDX17 DDX5 DECR1 DEPDC1 DHPS DICER1 DIXDC1 DNAJA3 DNASE1 DUSP1 EBI3 ECSIT EFNA1 EGF EGFLAM EGFR EGR1 EGR2 EGR3 EGR4 EHD4 EIF4A1 EIF4E ELAVL1 ELF1 ELF4 ENO1 EP300 EP400 EPAS1 EPHX2 EPO EPOR ERBB2 ERMN ERN1 ESR1 ETHE1 ETS1 EZR F10 F7 FADD FAS FASLG FBXO42 FBXW7 FCN1 FGF10 FGFR3 FLT1 FLT3 FLT3LG FLT4 FN1 FOLR1 FOXC1 FOXO1 FOXO3 FOXP3 FRMPD1 FUS FXN FYB1 GAS6 GAST GATA1 GFI1 GLIPR1 GLRX GNB1 GPC1 GPI GPR68 GRAP2 GRK5 GSK3B GTF2E1 GTF2F1 H1-6 HAVCR1 HDAC1 HDAC2 HDAC3 HDAC8 HGF HIF1A HLX HNF4A HOMER3 HRAS HSF1 HSPB2 HSPB3 HSPB6 HTT HUNK ICAM1 ID2 ID3 IFNA2 IFNB1 IFNG IGF1R IGF2 IGFBP3 IGFBP7 IGK IKBKB IKZF1 IKZF4 IL11 IL12A IL12B IL15 IL17F IL1A IL1B IL2 IL20RA IL21 IL27 IL2RB IL3 IL4 IL5 IL6 IL7 ILK IMPDH1 INHBA INSIG1 INSR IRAK1BP1 IRAK2 IRAK3 IRAK4 IRF4 IRF8 ITGA9 ITGB1 ITGB1BP1 ITGB3 ITIH4 ITK JAK2 JAK3 JUP KCNIP3 KCNMA1 KIT KITLG KL KLF10 KLF13 KLF2 KLF5 KLF6 KLRC3 KPNA1 KRAS KSR2 LAMTOR2 LATS2 LCMT1 LGALS1 LIF LIPE LMNA LPA LYN MAD1L1 MAP1S MAP2K3 MAP3K10 MAP3K11 MAP3K14 MAP3K8 MAP4K4 MAPK14 MAPK3 MAPK8 MAPK9 MARK1 MARK4 MAVS MED1 MED21 MED7 MEMO1 MEOX2 MGAT5 MIGA2 MMP2 MPRIP MS4A1 MSGN1 MTA1 MTOR MTX2 MUC4 MYADM MYC MYCN MYOD1 NAB1 NACC1 NCOA3 NCOR1 NDFIP1 NDUFV1 NEK2 NFATC2 NFE2L2 NFKB1 NFKBIB NHERF2 NKX3-1 NLRP2 NOD1 NOD2 NOTCH1 NOTCH4 NOX1 NPC2 NPSR1 NR1D1 NR3C1 NR4A2 NRG1 NSD1 NSMCE3 NUCLEOLIN NUP153 NUPR1 OPRL1 OSGIN1 OTUD7B PADI2 PAGR1 PAK1 PARK7 PARP1 PAX4 PDE1A PDE3A PDE4B PDGFB PDGFRA PDPK1 PELI2 PER2 PFDN5 PGR PHB2 PIM1 PIM2 PKM PLIN5 PLK1 PLP1 PLRG1 PMM2 PNPT1 POLD4 POLG POLK PPARG PPM1D PPP1R1B PPP2R5C PRDM2 PRG3 PRKACA PRKAR1A PRKCA PRKCD PRKCE PRKCQ PRKCZ PRKD2 PRL PSEN1 PSMD10 PTEN PTGDS PTGER1 PTGS2 PTH PTPMT1 PTPN13 PTPN6 PTPRK PTPRR PUF60 PYDC2 RAD9A RAG2 RARB RARG RB1CC1 RBCK1 RBM5 RBMS1 RBPJ RDH11 RDX REG4 REL RELA RFX1 RGS1 RGS10 RGS3 RGS5 RHOA RHOB RHOBTB2 RHOC RHOH RHPN2 RICTOR RIPK1 RND3 RNF111 RPL21 RPS20 RPS6KA5 RRAS RRP1B RTKN RUNX1 RUNX3 RUVBL1 SCAP SCGB3A2 SEC23B SENP6 SERPINA6 SERPINB5 SESN2 SET SHC1 SIRPA SIX5 SIX6 SLC25A4 SLC52A1 SLIT2 SMAD1 SMAD4 SMARCC2 SMARCE1 SMTNL1 SNAI1 SNCA SNURF SNX6 SOAT1 SOCS1 SP1 SP2 SP3 SPIC SQSTM1 SRC SREBF1 SREBF2 SRF SRSF9 STAT1 STAT4 STAT5A STAT5B STAT6 STK11 STK17B STOX1 STX2 SYNCRIP TAF9 TBL1XR1 TBX19 TBX2 TCF12 TGFA TGFB1 TGM2 THBS4 THPO TICAM1 TIRAP TLR1 TLR2 TLR4 TLR7 TMED10 TNF TNFAIP2 TNFRSF10B TNFRSF17 TNFRSF18 TNFRSF1B TNFRSF21 TNFRSF4 TNFRSF6B TNFRSF8 TNFSF10 TNFSF11 TNFSF12 TNFSF13B TNFSF15 TNFSF9 TNPO2 TOP2A TOX TP53 TP63 TPM2 TPSD1 TRADD TRAF1 TRAF2 TRAF6 TRAPPC9 TRAT1 TREM2 TRIM24 TRNAU1AP TSC22D3 TSLP TSPO TYMP USP36 USP9X VAV1 VHL VIP VIPAS39 WFDC1 WNT5A WT1 WTIP XBP1 XPO5 XRCC2 XRCC6 YY1 ZBTB14 ZBTB16 ZBTB2 ZBTB46 ZFP36 ZMIZ1 ZMPSTE24 ZNF287 ZNF300 ZNF580

Column: 13059_2016_1100_MOESM3_ESM.xlsx-STAGE-Lymphocytes-WBC-gene; 13059_2016_1100_MOESM3_ESM.xlsx-STAGE-Monocytes-WBC-gene
Genes (10): CISD1 CTSW ERAP2 FADS2 GSDMB IL18RAP RNASET2 SLC22A5 TSPAN14 ZFP90
